Paper: PMC10880942
Source: Rummagene, which extracts columns of genes from supplementary tables. Genes are given as human symbols even where the study used another organism, and not in the table's order.

Column: atv-44-698-s001.pdf-0-Gene_name
Genes (10): CCL2, CX3CR1, GAPDH, ICAM1, ITGAL, ITGB1, PECAM1, SELE, SELL, SPN
